Paper: PMC1382211
Source: Rummagene, which extracts columns of genes from supplementary tables. Genes are given as human symbols even where the study used another organism, and not in the table's order.

Column: 1471-2164-7-9.nxml--Target
Caption: that were preferentially expressed by both PBEC and KC (iv). The expression of the **3**  30 Epithelial-specific genes as identified by the TPE analysisSymbolKRT6AKRT17KRT5LGALS7PI3SPRR1BKRT6BKRT16HCG9SERPINB5KRT14SPRR1AKLK7SPRR2BC4.4ARHCGFLJ11036TRA1KLK10ZDHHC9UNQ467TGM1SPRL6APCBP1MMP11IL1F9
Genes (8): ACTB CALML5 IL36G KRT6A S100A2 SPRR1A SPRR1B SPRR2A

Column: 1471-2164-7-9.nxml--Ensembl_ID
Genes (5): ACTB CALML5 IL36G SPRR1A SPRR1B

Column: 1471-2164-7-9.nxml--Unnamed_5
Genes (23): IL36G KLK10 KLK7 KRT14 KRT16 KRT17 KRT5 KRT6A KRT6B KRTDAP LCE3D LGALS7 LYPD3 MMP11 PCBP1 PI3 RHCG SERPINB5 SPRR1A SPRR1B SPRR2B TGM1 ZDHHC9
